Paper: PMC11731140
Source: Rummagene, which extracts columns of genes from supplementary tables. Genes are given as human symbols even where the study used another organism, and not in the table's order.

Column: 13012_2025_1415_MOESM2_ESM.docx-1-26
Genes (13): RPS15, RPS5, RPS21, RPS18, PSMD1, RPS16, RPS24, RPS20, RPS25, RPS23, RPS17, RPS19, RPS13
